Paper: PMC4484611
Gene lists read by software from the paper's tables and supplementary files (Rummagene). Names were converted to human gene symbols, whatever the organism studied; row order is not kept.

Column: or-34-01-0022.pdf-4-Gene
Genes (32): CAMK4, RSPO3, GNAO1, SFRP2, CHL1, ZNF655, MYH11, GLI3, RNF152, ITGA8, CAV1, AKT3, SST, HHIP, TMEFF2, TRPA1, H3C11, SLIT2, NCAM1, GRIN2B, MME, JAM2, SCNN1B, ADAMTS1, COL12A1, GSTM2, SPART, ELMO1, BMP3, CNTN1, CKB, MAMDC2
